Gene lists read by software from the paper's tables and supplementary files (Rummagene). Names were converted to human gene symbols, whatever the organism studied; row order is not kept.

Genes (13): MT-ATP6, MT-ATP8, MT-CO1, MT-CO2, MT-CO3, MT-CYB, MT-ND1, MT-ND2, MT-ND3, MT-ND4, MT-ND4L, MT-ND5, MT-ND6
Column: v1.xml-Table_1-Gene; v1.xml-Table_2-Gene

Paper: PMC2602844
